Paper: PMC13337491 (part 2 of 3)
Gene lists read by software from the paper's tables and supplementary files (Rummagene). Names were converted to human gene symbols, whatever the organism studied; row order is not kept.

Column: 41593_2026_2300_MOESM8_ESM.xlsx-6d_MN_ALS_vs__HC-Unnamed_0; 41593_2026_2300_MOESM8_ESM.xlsx-6d_MN_ALS_vs__HC-gene
Genes (2317): A2M, AAK1, AAMP, AARS1, AASDHPPT, AATF, ABAT, ABCA1, ABCA2, ABCB1, ABCC5, ABCG2, ABHD2, ABI2, ABLIM1, ABLIM2, ABLIM3, ABR, ACAA1, ACADM, ACADVL, ACAT1, ACBD3, ACBD5, ACBD7, ACHE, ACLY, ACO2, ACOT7, ACOX1, ACSBG1, ACSL3, ACSL6, ACTB, ACTG1, ACTN4, ACTR10, ACTR1A, ACTR1B, ACTR3, ACYP2, ADAM23, ADAMTS1, ADAMTS9, ADAR, ADCYAP1R1, ADD1, ADD2, ADD3, ADGRB2, ADGRG1, ADGRL3, ADI1, ADRM1, AEBP1, AFDN, AFF4, AGAP1, AGFG1, AGGF1, AGPAT1, AGPAT3, AGRN, AGT, AGTPBP1, AHCYL1, AHCYL2, AHNAK, AHNAK2, AHSA1, AIF1, AIF1L, AIFM3, AIG1, AK1, AKAP11, AKAP12, AKAP6, AKAP9, AKIRIN1, AKR1B1, AKT1, AKT3, AKTIP, ALAD, ALCAM, ALDH1A1, ALDH1L1, ALDH2, ALDH6A1, ALDH9A1, ALDOC, ALKBH5, AMER2, AMFR, AMOTL2, AMPD2, AMPH, ANAPC11, ANAPC13, ANAPC16, ANGPTL4, ANK2, ANK3, ANKH, ANKHD1, ANKRD11, ANKRD17, ANKRD29, ANKRD40, ANKRD52, ANKRD9, ANLN, ANP32E, ANTXR1, ANXA11, ANXA2, ANXA5, ANXA6, ANXA7, AP1B1, AP1M1, AP1S1, AP2A1, AP2M1, AP3B2, APBB1, APC, APC2, API5, APLNR, APLP1, APLP2, APMAP, APOC1, APOD, APOE, APOL2, APP, APPL1, AQP1, AQP4, ARCN1, ARF5, ARGLU1, ARHGAP21, ARHGAP23, ARHGAP29, ARHGAP35, ARHGAP36, ARHGAP44, ARHGDIA, ARHGDIG, ARHGEF10, ARHGEF12, ARHGEF17, ARHGEF4, ARHGEF6, ARIH1, ARL2, ARL3, ARL6IP4, ARL6IP5, ARL8A, ARLN, ARMCX1, ARMCX3, ARMCX6, ARNT2, ARPC3, ARPC4, ARPC5, ARPC5L, ARPP19, ARRB1, ARRB2, ARRDC2, ARRDC3, ARRDC4, ASAH1, ASAP1, ASAP2, ASH1L, ASPH, ASPHD1, ASPNAT, ASRGL1, ATAD1, ATF4, ATG2B, ATL1, ATN1, ATOX1, ATP13A2, ATP1A1, ATP1A2, ATP1A3, ATP1B1, ATP1B2, ATP2A2, ATP2B4, ATP2C1, ATP5F1A, ATP5F1B, ATP5F1D, ATP5F1E, ATP5IF1, ATP5MC2, ATP5ME, ATP5MF, ATP5MG, ATP5PD, ATP5PF, ATP6AP1, ATP6AP2, ATP6V0A1, ATP6V0B, ATP6V0C, ATP6V0D1, ATP6V0E2, ATP6V1A, ATP6V1B2, ATP6V1D, ATP6V1E1, ATP6V1F, ATP6V1G2, ATP6V1H, ATP9A, ATPAF1, ATRNL1, ATRX, ATXN10, ATXN2, ATXN7L3B, AURKAIP1, AVL9, AZIN1, B2M, B3GAT3, B4GALT5, B4GAT1, BAALC, BABAM1, BACH1, BAG1, BAG3, BAG6, BASP1, BAZ1B, BAZ2B, BBLN, BBS2, BCAN, BCAP31, BCAR1, BCL2L1, BCL2L13, BCL2L2, BCL6, BCR, BEX1, BEX3, BEX4, BEX5, BHLHE40, BHLHE41, BIN1, BLOC1S1, BLTP2, BLVRB, BMERB1, BMPR2, BNIP3L, BPNT2, BRD10, BRD2, BRD4, BRD7, BRI3, BRSK1, BSCL2, BSDC1, BSG, BTBD1, BTBD2, BUD31, C11orf58, C11orf96, C12orf57, C14orf132, C1QA, C1QB, C1QC, C1S, C1orf122, C1orf198, C1orf21, C3, C6orf62, C9orf78, CA2, CAB39, CABP1, CABP7, CACNG7, CADM1, CADM2, CADM3, CADM4, CADPS, CALB2, CALCOCO2, CALD1, CALM2, CALM3, CALR, CALU, CALY, CAMK2G, CAMK2N1, CAMK2N2, CAMKK1, CAMSAP2, CAMTA1, CAND1, CANX, CAP2, CAPG, CAPN1, CAPN2, CAPN3, CAPRIN1, CAPRIN2, CAPZA2, CAPZB, CARNS1, CASC3, CAST, CBFB, CBX3, CCDC12, CCDC124, CCDC136, CCDC47, CCDC50, CCDC85B, CCDC88A, CCDC91, CCDC92, CCM2, CCND3, CCNDBP1, CCNI, CCNL2, CCNQ, CCNY, CCP110, CCPG1, CCSER2, CCT6A, CD151, CD163, CD2AP, CD320, CD44, CD47, CD63, CD74, CD81, CD9, CD99, CD99L2, CDC16, CDC37, CDC37L1, CDC42BPA, CDC42SE1, CDC42SE2, CDC73, CDIPT, CDK14, CDK2AP1, CDKN1B, CDKN2D, CDS2, CEBPD, CEND1, CENPB, CENPX, CEP350, CERCAM, CFAP119, CFAP298, CFAP36, CFDP1, CFL1, CFL2, CFLAR, CGNL1, CHCHD10, CHCHD2, CHCHD6, CHD2, CHD8, CHGA, CHGB, CHI3L1, CHLSN, CHMP1A, CHMP1B, CHMP2A, CHMP3, CHMP4B, CHODL, CHP1, CHPT1, CHTOP, CHURC1, CIPC, CIRBP, CKAP5, CKB, CLASP2, CLCN3, CLCN4, CLDN11, CLDN5, CLDND1, CLIC4, CLINT1, CLIP1, CLIP2, CLIP3, CLIP4, CLK1, CLPTM1, CLSTN1, CLSTN3, CLTA, CLTB, CLTC, CLU, CLVS2, CMAS, CMIP, CMPK1, CNBP, CNDP1, CNDP2, CNN3, CNOT8, CNP, CNPY3, CNRIP1, CNTN1, CNTNAP1, COA4, COL4A1, COL6A1, COLGALT2, COMT, COPA, COPE, COPG1, COPRS, COPS2, COPS4, COPS6, COPS9, COPZ1, CORO1C, CORO2B, COTL1, COX11, COX14, COX4I1, COX6A1, COX6B1, COX6C, COX7A2, COX7A2L, COX7C, COX8A, COXFA4, CPE, CPEB1, CPEB4, CPLX1, CPLX2, CPNE6, CRABP1, CRACD, CRBN, CREB3, CREBL2, CREG1, CRELD1, CREM, CRIP2, CRTAP, CRYAB, CRYL1, CSDE1, CSNK1D, CSRP1, CST3, CSTF3, CTDSP2, CTIF, CTNNA1, CTNND1, CTNND2, CTSB, CTSD, CTSZ, CTTN, CUEDC2, CUL3, CUTA, CUX1, CWC15, CXXC5, CYB5B, CYB5R1, CYB5R3, CYC1, CYFIP2, CYLD, CYSTM1, CYTH1, DAAM2, DAB2IP, DAP3, DARS1, DAZAP2, DBI, DBNDD2, DBNL, DCAF8, DCLK1, DCLK2, DCN, DCTN1, DCTN2, DCTN3, DCTN4, DCTN6, DDAH1, DDB1, DDHD1, DDHD2, DDIT3, DDIT4, DDR1, DDRGK1, DDX1, DDX17, DDX23, DDX24, DDX42, DDX5, DEK, DEPP1, DEXI, DHCR24, DHRS7, DHX15, DHX36, DKK3, DLD, DLG1, DLG2, DLG4, DMTF1, DMTN, DNAJA2, DNAJA4, DNAJB14, DNAJB2, DNAJB4, DNAJB9, DNAJC21, DNAJC5, DNAJC6, DNAJC7, DNAJC8, DNER, DNM1, DNM1L, DNM2, DNM3, DOCK1, DOCK4, DOCK5, DOCK9, DPCD, DPP6, DPY30, DPYSL2, DPYSL3, DRAP1, DST, DSTN, DTD1, DTNA, DUSP1, DUSP22, DUSP3, DYM, DYNC1H1, DYNC1I1, DYNC1I2, DYNC1LI2, DYNLL1, DYNLL2, DYNLRB1, DYNLT1, DYNLT3, DYRK1A, EBNA1BP2, ECE1, ECH1, ECHS1, ECPAS, ECSIT, EDEM3, EDIL3, EDNRB, EEA1, EEF1A2, EEF1B2, EEF1G, EEF2, EFCAB14, EFHD1, EFR3A, EGFL7, EGLN1, EHBP1, EHD1, EHD3, EHMT1, EID1, EIF1, EIF1B, EIF2AK1, EIF2S1, EIF3A, EIF3B, EIF3G, EIF4A1, EIF4A2, EIF4E3, EIF4G3, EIF4H, EIF5, EIF5B, EIF6, ELAVL2, ELAVL3, ELAVL4, ELL2, ELMO1, ELMOD1, ELOVL4, ELOVL5, ELP2, ELP3, EMC10, EMC2, EMC4, EMC7, EMD, EML2, ENAH, ENDOD1, ENG, ENHO, ENO1, ENO2, ENOPH1, ENPP2, ENSA, ENTPD4, EPAS1, EPB41L1, EPB41L2, EPB41L3, EPDR1, EPHX1, EPN1, EPRS1, EPS15, EPS15L1, ERBIN, ERI3, ERLEC1, ERMN, ERRFI1, ESD, ESYT1, ESYT2, ETFB, ETNK1, ETNPPL, EVI5L, EVL, EXOC3, EXOC5, EXOC6B, EXOC7, EZH1, EZR, F3, FABP3, FADS2, FAF1, FAIM2, FAM107A, FAM107B, FAM120AOS, FAM13B, FAM162A, FAM168A, FAM168B, FAM174A, FAM177A1, FAM181B, FAM199X, FAM219A, FAM3C, FARSB, FASN, FBLL1, FBXL17, FBXL3, FBXL5, FBXO2, FBXO44, FBXO7, FBXW4, FBXW7, FCER1G, FDFT1, FDPS, FEZ1, FEZ2, FGD4, FGF1, FGF12, FGF2, FGFR1, FGFR2, FGFR3, FIBP, FIS1, FKBP5, FKBP8, FLCN, FLII, FLOT1, FLOT2, FLT1, FMNL2, FN1, FN3K, FNBP1, FNDC4, FNTA, FNTB, FOCAD, FRA10AC1, FSD1L, FSTL5, FTH1, FTL, FUBP1, FUT8, FXR2, FXYD1, FXYD5, FXYD7, FYN, G3BP2, G6PC3, GABARAP, GABARAPL2, GABBR1, GADD45B, GADD45GIP1, GALNT15, GAP43, GAS6, GAS7, GATAD2A, GATD1, GATM, GBA2, GBE1, GCLC, GDAP1, GDE1, GDI1, GET1, GFAP, GGNBP2, GHITM, GIGYF2, GIPC1, GIT1, GJA1, GJB6, GLRA1, GLRX, GLS, GLUD1, GLUL, GNAI1, GNAI2, GNAI3, GNAO1, GNAQ, GNB1, GNB2, GNB4, GNB5, GNG10, GNG12, GNG3, GNG7, GNL3, GNPTG, GNS, GOLGA2, GOLGA3, GOLGA7, GOLIM4, GOLM1, GOT2, GPATCH2L, GPBP1, GPC1, GPCPD1, GPD2, GPM6A, GPM6B, GPR107, GPR34, GPR37L1, GPRC5B, GPS1, GPSM2, GPX3, GPX4, GRAMD1B, GRAMD2B, GRB2, GRHPR, GRIN1, GRINA, GRIPAP1, GRPEL1, GRSF1, GSK3B, GSN, GSR, GSTK1, GSTM3, GSTP1, GTF2I, GTF3C1, GUCY1B1, GUK1, H1-0, H1-10, H1-2, H3-3A, HABP4, HACD3, HADH, HADHA, HADHB, HAGH, HAPLN4, HARS1, HCFC1R1, HCLS1, HCN2, HDGF, HDGFL3, HDHD2, HECTD1, HEPACAM, HERC2, HIGD1A, HIGD2A, HIP1R, HIPK1, HIPK2, HIPK3, HK1, HMBOX1, HMOX2, HNRNPA0, HNRNPA2B1, HNRNPA3, HNRNPC, HNRNPD, HNRNPDL, HNRNPF, HNRNPH3, HNRNPU, HNRNPUL1, HNRNPUL2, HOPX, HPCAL1, HPRT1, HRAS, HS6ST1, HSD17B4, HSDL2, HSP90AA1, HSP90AB1, HSPA12A, HSPA13, HSPA1B, HSPA2, HSPA8, HSPA9, HSPB1, HSPB6, HSPB8, HSPD1, HSPE1, HSPH1, HTATSF1, HTRA1, HTT, HYOU1, IARS2, ICA1, ID2, ID3, ID4, IDH2, IDH3B, IDS, IFI16, IFI27, IFI6, IFITM3, IFNGR1, IGFBP5, IGFBP7, IGIP, IGLON5, IK, IL13RA1, IL33R, IMMT, INA, INF2, INPP5F, INSIG1, INTS11, IRAG1, IRGQ, ISCU, ISOC1, ITCH, ITFG1, ITGAV, ITGB1, ITGB5, ITGB8, ITM2A, ITM2B, ITM2C, ITPK1, ITPKB, ITPR2, ITPRID2, JAK1, JAM3, JPH3, JPH4, JTB, JUN, JUND, KAT2B, KBTBD2, KCMF1, KCNA1, KCNA2, KCNAB2, KCNH2, KCNJ10, KCNJ16, KCTD12, KCTD2, KCTD3, KDM2A, KDM5C, KDSR, KIAA0513, KIAA0930, KIAA1191, KIDINS220, KIF13B, KIF1A, KIF1B, KIF1C, KIF21A, KIF3A, KIF3B, KIF3C, KIF5A, KIF5B, KIF5C, KIFAP3, KLC1, KLC2, KLF9, KLHDC2, KLHDC3, KLHL2, KLHL24, KLHL5, KLK6, KMT2C, KMT2E, KPNA1, KPNA4, KTN1, KXD1, LAMP1, LAMP2, LAMP5, LAMTOR1, LAMTOR4, LANCL1, LAP3, LAPTM4A, LAPTM4B, LAPTM5, LASP1, LBH, LCP1, LDHB, LDOC1, LENG8, LGALS1, LGALS3BP, LGI3, LGR4, LIFR, LIMCH1, LIMK1, LIN7C, LIPA, LITAF, LLGL1, LMAN1, LMBR1, LMBRD1, LMNA, LMO2, LMO3, LMTK1, LONP1, LONP2, LPAR1, LPGAT1, LPIN2, LRIG1, LRP1, LRP11, LRP4, LRPAP1, LRPPRC, LRRC47, LRRC4B, LRRC8A, LSAMP, LSM4, LTA4H, LTBP3, LUC7L, LUC7L2, LUC7L3, LUZP1, LYNX1, LZIC, M6PR, MACF1, MADD, MAF, MAF1, MAGED1, MAGED2, MAGEE1, MAGEH1, MAL, MAN2A2, MAOB, MAP1A, MAP1B, MAP1LC3A, MAP1LC3B, MAP2, MAP2K2, MAP2K4, MAP2K5, MAP3K7, MAP4, MAP4K4, MAP6, MAP7, MAP7D1, MAP7D2, MAPK1, MAPK10, MAPK3, MAPK4, MAPK8IP1, MAPK8IP2, MAPK8IP3, MAPK9, MAPKAPK2, MAPRE2, MAPRE3, MAPT, MARCKS, MARCKSL1, MAST1, MAT2A, MAT2B, MBNL1, MBNL2, MBOAT2, MBP, MCAM, MCCC1, MCF2L, MCL1, MCRIP1, MCTP1, MDH1, ME1, MEGF9, METAP2, METRN, METTL26, METTL9, MFF, MFN2, MGST1, MGST3, MIA3, MICOS10, MICOS13, MICU1, MICU3, MID1IP1, MIEN1, MIF, MIGA1, MINDY3, MINK1, MLF2, MLLT11, MMP24OS, MOAP1, MOBP, MOCS2, MOG, MORF4L1, MPC1, MPHOSPH8, MPP1, MPRIP, MPV17, MRAS, MRFAP1, MRFAP1L1, MRO, MROH1, MSI2, MSN, MSRA, MSRB2, MT1E, MT1X, MT2A, MT3, MTCH1, MTCL3, MTDH, MTFR1L, MTHFD2, MTLN, MTMR10, MTMR3, MTMR4, MTREX, MTSS2, MTURN, MTUS1, MVB12B, MX1, MXI1, MXRA7, MYCBP2, MYEF2, MYG1, MYH10, MYH14, MYH9, MYL6, MYL6B, MYLK, MYO10, MYO5A, MYO6, MYRF, N4BP2L2, NAA10, NAA38, NACC2, NAP1L2, NAP1L3, NAP1L4, NAP1L5, NAPA, NAPB, NAPG, NARS1, NAT14, NBL1, NBR1, NCAM1, NCAN, NCBP2, NCDN, NCKAP1, NCOA7, NCOR2, NCS1, NDFIP1, NDRG1, NDRG2, NDRG3, NDRG4, NDUFA1, NDUFA10, NDUFA13, NDUFA2, NDUFA3, NDUFA7, NDUFA8, NDUFAB1, NDUFAF3, NDUFAF8, NDUFB10, NDUFB11, NDUFB2, NDUFB5, NDUFB6, NDUFB7, NDUFB8, NDUFB9, NDUFC1, NDUFC2, NDUFS1, NDUFS2, NDUFS3, NDUFS4, NDUFS5, NDUFS6, NDUFS7, NDUFV1, NDUFV2, NDUFV3, NEBL, NECAP1, NEDD8, NEFH, NEFL, NEFM, NEK6, NEK7, NELFCD, NENF, NES, NET1, NFASC, NFAT5, NFE2L1, NFE2L2, NFIA, NFIC, NFIX, NGRN, NHERF2, NHP2, NICOL1, NIPA1, NIPSNAP2, NKIRAS1, NKX6-2, NLGN2, NLK, NME1, NME2, NMRAL1, NOL3, NOP53, NOVA1, NOVA2, NPC2, NPDC1, NPEPPS, NPL, NPLOC4, NPTN, NR1D2, NRBP1, NRBP2, NRCAM, NRDC, NRG1, NRGN, NRSN1, NRXN1, NSF, NSFL1C, NSG1, NSG2, NSMCE1, NSMF, NT5C3B, NTRK2, NTRK3, NUCB1, NUCKS1, NUCLEOLIN, NUDC, NUDCD3, NUDT16, NUDT21, NUDT3, NUDT9, NUMA1, NUMBL, NUPR1, NUTF2, OAZ1, OAZ2, OCIAD1, OGA, OGDH, OGDHL, OGFRL1, OGT, OLFM1, OLIG1, OMG, OPA1, OPTN, ORMDL1, OS9, OSBP, OSBPL8, OSTF1, OTUB1, OTUD5, OTUD7B, OXR1, PA2G4, PACSIN1, PACSIN2, PADI2, PAFAH1B1, PAFAH1B2, PAIP2B, PALM, PAM, PAM16, PAQR6, PBRM1, PBXIP1, PCBD1, PCBP4, PCCA, PCDH9, PCDHGC3, PCM1, PCMT1, PCMTD1, PCP4, PCSK1N, PCSK6, PCYOX1, PCYT2, PDCD4, PDCD5, PDCD6IP, PDE4D, PDE8A, PDGFD, PDHA1, PDHB, PDK4, PDXK, PDZD8, PEA15, PEBP1, PECAM1, PEDS1, PEG10, PEG3, PET100, PFDN2, PFDN5, PFKFB3, PFKM, PFKP, PFN1, PFN2, PGAM1, PGD, PGM1, PGRMC1, PHACTR1, PHACTR3, PHF10, PHGDH, PHKB, PHLDA3, PHPT1, PHYHIP, PHYHIPL, PI4KA, PICALM, PIK3R1, PIK3R3, PIN1, PINK1, PIP4K2A, PIP4K2B, PITHD1, PITPNA, PITPNB, PITPNC1, PITRM1, PJA2, PKM, PKP4, PLA2G12A, PLAAT3, PLBD2, PLCL1, PLD3, PLEC, PLEKHA6, PLEKHB1, PLEKHB2, PLEKHO1, PLEKHO2, PLLP, PLP1, PLPBP, PLPP1, PLPP3, PLS3, PLSCR4, PLTP, PMP2, PMP22, PMPCB, PMVK, PNISR, PNKD, PNMA1, PNMA2, PNMA3, PNMA8B, PNN, PNPLA8, PNRC1, PNRC2, PODXL, POGK, POLR2A, POLR2E, POLR2F, POLR2I, POLR2K, POLR2L, POLR3H, PON2, POU3F3, PPA1, PPDPF, PPFIA2, PPIA, PPIB, PPIF, PPIG, PPIL1, PPM1A, PPM1B, PPM1F, PPP1CB, PPP1R12B, PPP1R12C, PPP1R14A, PPP1R21, PPP1R3F, PPP1R7, PPP1R8, PPP1R9B, PPP2CB, PPP2R2B, PPP2R2C, PPP3CA, PPP3CB, PPP3R1, PPP5C, PPP6C, PPP6R2, PPT1, PRAF2, PRCP, PRDM2, PRDX1, PRDX2, PRDX5, PRDX6, PREPL, PREX1, PRKACA, PRKACB, PRKAG2, PRKAR1A, PRKAR1B, PRKCA, PRKCZ, PRMT1, PRMT2, PRNP, PRPF19, PRPF40A, PRPF6, PRPH, PRPSAP1, PRRC2B, PRUNE2, PRXL2A, PSAP, PSD2, PSD3, PSMA7, PSMB1, PSMB2, PSMB5, PSMC3, PSMC4, PSMC5, PSMD10, PSMD12, PSMD13, PSMD3, PSMD4, PSMD6, PSMD7, PSMD9, PSME1, PSMF1, PSMG3, PTDSS1, PTGDS, PTN, PTOV1, PTPA, PTPN12, PTPRA, PTPRD, PTPRF, PTPRN, PTPRS, PTPRZ1, PTTG1IP, PURA, PVALB, PWP1, PWWP3A, PXK, PYCR2, PYGB, PYURF, QDPR, QKI, QPRT, RAB10, RAB11B, RAB11FIP3, RAB11FIP4, RAB11FIP5, RAB13, RAB14, RAB18, RAB1B, RAB21, RAB2A, RAB3A, RAB3C, RAB3D, RAB3GAP1, RAB3GAP2, RAB4A, RAB4B, RAB5B, RAB5C, RAB6A, RAB6B, RAB7A, RAB8B, RABAC1, RABEP1, RABGAP1, RABGAP1L, RABGGTB, RABL6, RAC1, RACK1, RAD23A, RAMP1, RANBP9, RANGAP1, RAP1A, RAP1GDS1, RAP2A, RAPGEF5, RASA1, RASD1, RASSF2, RASSF4, RB1CC1, RBFOX2, RBM17, RBM3, RBM33, RBM42, RBM6, RBX1, RCAN2, REEP1, REEP2, REEP3, REEP5, RELL1, RELL2, REPS2, RERE, RET, RETREG2, REXO2, RGCC, RGL1, RGMA, RGS5, RGS6, RHBDD2, RHOA, RHOB, RHOBTB3, RHOC, RHOT1, RMND5A, RNASE1, RNASEK, RND2, RNF10, RNF103, RNF11, RNF115, RNF13, RNF130, RNF141, RNF146, RNF157, RNF181, RNF187, RNF19A, RNF20, RNF220, RNF40, RNF5, RNF7, RNH1, RO60, ROMO1, RORA, RPH3A, RPRD1A, RRBP1, RSRC2, RSRP1, RTCB, RTF1, RTF2, RTL8C, RTN1, RTN3, RTN4, RUFY2, RUFY3, RUNDC3A, RXRA, S100A1, S100A10, S100A13, S100A6, S100A8, S100A9, S100B, S1PR1, SACM1L, SACS, SAFB, SAFB2, SAMD4A, SAMHD1, SAP18, SAP30, SAP30L, SAR1B, SARAF, SAT1, SAT2, SBF1, SBNO1, SC5D, SCAF1, SCAF11, SCAMP4, SCAMP5, SCARB2, SCD, SCD5, SCG2, SCG3, SCG5, SCN1A, SCN1B, SCN4B, SCN8A, SCP2, SCRN1, SDC3, SDC4, SDCCAG8, SDF4, SDHA, SDHB, SDR39U1, SEC11A, SEC11C, SEC14L1, SEC31A, SEC62, SECISBP2L, SEL1L, SELENOF, SELENOH, SELENOK, SELENOM, SELENOP, SELENOT, SELENOW, SENP2, SENP6, SEPTIN2, SEPTIN3, SEPTIN4, SEPTIN5, SEPTIN8, SERF2, SERINC1, SERINC3, SERP1, SERPINA1, SERPINA3, SERPINB1, SERPINB6, SERPINE2, SERPING1, SESTD1, SETD3, SETD7, SEZ6L2, SF3B2, SF3B5, SGCB, SGK1, SH3BGRL2, SH3BGRL3, SH3BP5, SH3GL2, SH3GL3, SH3GLB2, SH3PXD2A, SHISA4, SHTN1, SIK3, SIN3B, SIRPA, SIRT2, SKIC3, SLAIN1, SLC12A2, SLC16A1, SLC18A3, SLC1A2, SLC1A3, SLC1A4, SLC20A1, SLC20A2, SLC22A17, SLC23A2, SLC24A2, SLC25A1, SLC25A11, SLC25A23, SLC25A25, SLC25A39, SLC25A4, SLC25A6, SLC2A1, SLC30A1, SLC30A9, SLC38A1, SLC38A2, SLC39A10, SLC3A2, SLC44A1, SLC44A2, SLC4A1AP, SLC4A3, SLC4A4, SLC4A8, SLC5A7, SLC66A2, SLC6A1, SLC6A11, SLC6A15, SLC7A1, SLC7A5, SLC8A1, SLC9A6, SLC9D1, SLCO1A2, SLCO2B1, SLK, SLTM, SLU7, SMAD2, SMAP2, SMARCA2, SMARCA5, SMARCC2, SMDT1, SMIM14, SMIM29, SMIM7, SMOX, SMS, SNAP25, SNAP91, SNAPC3, SNCA, SNCB, SNCG, SNF8, SNN, SNORC, SNPH, SNRK, SNRNP200, SNRNP25, SNRPN, SNU13, SNX1, SNX10, SNX14, SNX17, SNX19, SNX2, SNX21, SNX27, SOD1, SOD2, SORBS1, SORL1, SORT1, SOX2, SPAG16, SPAG7, SPAG9, SPARC, SPARCL1, SPART, SPCS1, SPECC1, SPECC1L, SPEN, SPG7, SPI1, SPIN1, SPIRE1, SPOCK1, SPOCK2, SPP1, SPRED1, SPRYD3, SPTAN1, SPTBN1, SPTLC2, SPTSSA, SQSTM1, SRGN, SRI, SRM, SRP19, SRP54, SRP9, SRPK2, SRPRA, SRPRB, SRSF2, SRSF4, SRSF5, SRXN1, SSBP2, SSU72, ST3GAL5, ST6GAL1, STAG1, STAG2, STAMBP, STARD3NL, STAT3, STAU1, STAU2, STK24, STK25, STK39, STMN2, STMN3, STMN4, STOM, STON1, STRAP, STRBP, STRN, STT3A, STT3B, STUB1, STX12, STX16, STX1B, STX4, STX6, STX7, STXBP1, STXBP3, STXBP6, SUCLA2, SUCLG1, SUDS3, SUGT1, SULT4A1, SUMO2, SUMO3, SUN2, SUPT5H, SUPT6H, SV2C, SWAP70, SYN1, SYNE1, SYNGR1, SYNGR2, SYNGR3, SYNJ1, SYNM, SYP, SYT11, SYT2, SYT4, TACC1, TAF10, TAF13, TAF7, TAFA5, TAGLN2, TAGLN3, TALDO1, TAOK1, TAPBP, TAPT1, TAX1BP1, TBC1D14, TBC1D15, TBC1D5, TBC1D9B, TBCB, TBL1XR1, TCAF1, TCEA2, TCEAL2, TCEAL3, TCEAL4, TCEAL8, TCF25, TCFL5, TDP2, TECR, TERF2IP, TF, TFE3, TFRC, TGFBR1, TGM2, TGOLN2, THOC7, THRA, THY1, TIMM10, TIMM10B, TIMM13, TIMM23, TIMM8B, TIMMDC1, TIMP1, TIMP2, TIMP3, TJP1, TKT, TLCD3B, TLE5, TLK1, TM2D3, TM6SF1, TM9SF2, TM9SF3, TMBIM1, TMCC2, TMCO1, TMED2, TMED4, TMED7, TMEFF1, TMEFF2, TMEM106B, TMEM130, TMEM132A, TMEM141, TMEM144, TMEM147, TMEM14A, TMEM14C, TMEM176B, TMEM178B, TMEM179, TMEM184B, TMEM185A, TMEM219, TMEM245, TMEM248, TMEM35A, TMEM41B, TMEM50A, TMEM59, TMEM59L, TMEM63A, TMEM9, TMOD1, TMOD2, TMSB10, TMSB4X, TMT1A, TMTC1, TMX2, TMX4, TNIK, TNIP1, TNK2, TNPO2, TNS1, TNXB, TOLLIP, TOM1L2, TOMM20, TOMM7, TP53BP2, TP53INP2, TPD52, TPD52L1, TPD52L2, TPGS2, TPM1, TPP1, TPPP, TPPP3, TPRG1L, TPST1, TRAK1, TRAK2, TRAM1, TRAP1, TRAPPC2L, TRAPPC3, TRAPPC4, TRAPPC5, TREM2, TRIM2, TRIM27, TRIM36, TRIM41, TRIM44, TRIM8, TRIM9, TRIP12, TRIR, TRNP1, TRPC4AP, TRPM3, TSC22D1, TSC22D3, TSC22D4, TSLIG3B, TSN, TSNAX, TSPAN13, TSPAN3, TSPAN7, TSPO, TSPYL1, TSPYL2, TSPYL4, TSR2, TTC1, TTC3, TTC39A, TTLL7, TTYH1, TUBA1A, TUBA4A, TUBB2A, TUBB2B, TUBB4B, TUBG2, TUFM, TXN2, TXNIP, TXNL1, TXNL4A, TXNRD1, TYROBP, UBA52, UBAC1, UBB, UBC, UBE2B, UBE2D3, UBE2E3, UBE2I, UBE2K, UBE2L3, UBE2O, UBE2QL1, UBE2V1, UBL3, UBL5, UBLCP1, UBR4, UBTF, UBXN1, UBXN4, UBXN6, UCHL1, UCK2, UFC1, UGT8, UHMK1, UQCC2, UQCR10, UQCR11, UQCRB, UQCRC1, UQCRC2, UQCRQ, URI1, UROD, USF2, USP11, USP14, USP22, USP25, USP32, USP33, USP34, USP47, USP48, USP9X, UTP18, UTRN, UTS2, VAMP1, VAMP2, VAMP3, VAPA, VAPB, VASH1, VAT1, VAT1L, VCAN, VCPIP1, VDAC3, VEGFB, VGF, VHL, VIM, VMA22, VMP1, VPS13C, VPS28, VPS36, VPS41, VPS4A, VPS4B, VSNL1, VSTM2A, VTI1B, VWA1, VWA5A, VWF, WARS1, WASF2, WASF3, WASL, WBP1, WBP2, WDFY3, WDR26, WDR47, WDR82, WDR83OS, WFS1, WIPI2, WLS, WNK1, WSB1, WSB2, WWC1, WWOX, XRCC6, XTBD1, YBX1, YBX3, YIPF4, YKT6, YPEL3, YPEL5, YTHDC1, YWHAE, YWHAG, YWHAH, YWHAQ, YWHAZ, ZBTB7A, ZC3H13, ZC3H15, ZCCHC17, ZCCHC24, ZCRB1, ZDHHC20, ZEB2, ZFAND3, ZFP36, ZFP36L1, ZFP91, ZFYVE21, ZFYVE9, ZHX1, ZKSCAN1, ZMAT2, ZMPSTE24, ZMYM2, ZMYND11, ZNF106, ZNF189, ZNF24, ZNF365, ZNF385A, ZNF428, ZNF622, ZNF644, ZNF664, ZNHIT1, ZNHIT6, ZRANB1, ZSCAN18, ZSWIM9, ZYX
